Paper: PMC5037779
Source: Rummagene, which extracts columns of genes from supplementary tables. Genes are given as human symbols even where the study used another organism, and not in the table's order.

Column: ijms-17-01502.nxml--Evidence_Level
Caption: Lastly, studies published in children and pediatric sections of CPIC were selected and reviewed (**Table 1**)  Gene–drug pairs with high and moderate (Group 1 and 2) evidence of association as graded by PharmGKBLevel 1*3B rs1800460*3C rs1142345*4 rs1800584NUDT15CisplatinLevel 2GSTM1TP53XRCC1CarboplatinERCC1MTHFRMethotrexateATICMTRRSLCO1B1SOD2IrinotecanSEMA3CUGT1A1
Genes (12): ATIC, ERCC1, GSTM1, MTHFR, MTRR, NUDT15, SEMA3C, SLCO1B1, SOD2, TP53, UGT1A1, XRCC1
